Gene lists read by software from the paper's tables and supplementary files (Rummagene). Names were converted to human gene symbols, whatever the organism studied; row order is not kept.

Genes (345): SELL IDE COL13A1 POMC BDNF COL14A1 SCGB3A1 FZD6 COL5A2 CALCB F10 VEGFA MERTK CMKLR1 CD226 PTGER3 ICAM2 ADGRG5 COPA CCL3 COL4A1 COL9A2 FGF1 RSPO2 CD1D CCL4 PGRMC2 IL1B CCL21 IAPP EREG TNFRSF1B SPP1 CXCL12 VWF NPR3 CD72 CXCL5 INHBE HLA-DPB1 PLG IGF2 CLEC2B NOTCH3 EPO EDA TBXA2R CD96 EPHB3 TNFSF11 ADORA2B COL12A1 CCL19 FGF7 AVP COL4A2 CD6 CSPG4 NECTIN2 RLN2 ANGPT2 MMP2 FBN1 EPHB6 TEK MSTN CD160 FN1 EPHA4 CXCL1 HLA-G KDR BMP2 CRTAM PTPRC CSF1 IFNG COL18A1 LRP6 HLA-F LTBR EPHA2 PTHLH CXADR PODXL ANXA1 LAMC1 COL6A2 LGR4 PLAUR ACKR2 ACVR2A FZD9 TNFSF10 EPHB1 TNFRSF13C FGF10 GAST COL1A1 CALCR PVR WNT2B COL4A5 DLK1 HLA-C CEACAM1 GPR37 CD55 PDGFA GPR19 RLN1 CD48 GDF9 CD52 FLT4 CCR6 PLA2G2A GUCY2C ICAM3 OXT TGFB2 TGFB3 WNT5A GP1BA CXCL2 SEMA4A EGFR MET TTR CADM1 NRG3 COL16A1 COL21A1 AXL ESAM SELE ERBB4 JAM2 RSPO3 FAM3C CD99 ICAM1 CX3CR1 CCL2 TGFB1 LAMP1 CD28 ACKR3 PF4 FPR3 COL26A1 NCAM1 NPR1 CD40 IGF1 NGFR FCGR2A CCL5 EFNA4 COL4A4 COL19A1 COL24A1 LGALS9 WNT3 COL8A1 COL9A1 NOTCH2 CCRL2 CD200 SIRPA SAA1 TNFSF12 PDGFRB COL6A6 LGR5 CSF1R PYY COL11A1 VTN CADM3 COL15A1 FGFR3 C5 INHBC TNFSF15 COL2A1 LAMA3 LRP5 FLT1 COL22A1 TIMP1 PTN PLXNC1 EPHA1 TNFRSF11B APP COL9A3 COL3A1 AGT DPP4 CCN6 COL11A2 FGF2 CXCL8 CCL25 WNT7B ICAM4 EPHB2 PLXNB1 LAIR1 CCR10 NMU COL6A1 NTF4 THY1 NRP2 CEACAM6 PLXNB2 CCL16 CDH1 FFAR2 CALCA EPHB4 VCAM1 KLRB1 JAG1 TNF SCT GRN CD44 CD47 TNFRSF10A TYRO3 HGF PDGFB TG MIF TNFRSF10B COL7A1 NOTCH1 IL15 COL1A2 NRG1 SEMA3E TNC TNFSF9 SPN C5AR1 GPHA2 CD2 MST1 FGFR1 BMP8B NPR2 CD46 BTC SEMA7A F2 CCR1 COL4A3 NTF3 ADCYAP1 NAMPT DLL1 GAL PLD2 FZD7 PROS1 CXCL17 JAM3 ADGRV1 THBS1 TNFRSF10C COL5A1 EFNA3 ADORA1 FGF18 XCL1 PDGFRA FGF19 WNT4 NECTIN1 NTSR1 NPPA MADCAM1 PTGIR DSG2 COL6A3 GDF11 APELA RSPO4 EFNA1 GALR2 KNG1 KISS1 MDK IL16 NOTCH4 GRIN2D ADRB2 NGF ACE2 EFNA5 CCL3L3 CCR2 FGF17 TNFRSF1A NCR3 INHA CCL4L2 NRP1 F11R CXCL10 GRIN2A EGF TFRC PECAM1 EFNB2 KIT GIP HLA-DPA1 FGFR4 ERBB3 TNFSF4 WNT2 NRG2 ALOX5 PDCD1 DSC2 FGFR2 VEGFD EPOR C3 TNFSF14 ADGRL1 BMP7 COL4A6 SELP CD74 CXCL11 DLL4 LRP1 DLL3 ADORA3 COL27A1
Column: EMS151900-supplement-Figure_5_Source_Data.xlsx-7_6_PCW-gene_a

Genes (322): MRC1 HAVCR2 INHBB GRN FAS EPHB1 FZD3 IDE TNFRSF25 DLL4 VIPR2 CCR1 EFNA5 TNFRSF10D GDF11 FGFR4 NRG4 EPHB3 CCR10 CADM1 EFNB3 CCL3 FZD1 MARCO INHBE KLRG1 HGF CCL20 OXTR PILRA IGF2R BDNF ANGPT1 ESAM ACKR3 EPHA2 SCGB3A1 CCL4 RARRES2 CCL23 LTB PTPRK DSC3 NPY1R EPOR FAM3B CCR5 CCL28 SEMA4G SIGLEC10 BMP4 LIF IGF1R SMO SEMA4D ADRB2 VSIR NTF4 BDKRB1 ACKR1 CD209 CD200R1 FGF9 KITLG PTH1R NPR2 IL15 PTGER4 MC1R KDR GAS6 TGFBR3 HEBP1 TGFA ERBB3 SIRPA GAL MST1R EPHA7 FPR1 NPPC PTN CELSR3 CX3CL1 AXL FZD5 BMPR1A MIF CCR4 GDF7 TNFRSF11A CLCF1 ITGAL LILRB2 FGFR3 CD58 SORT1 FGF23 TYRO3 EFNB2 CD244 GALR1 CCL2 NTRK2 NOTCH1 NPR3 NTS PTPRZ1 LTBR TNFRSF12A CCN3 VEGFC COPA PDGFC CD96 GDNF JAG1 IL11 ALOX5AP AGTR2 JAM3 JAG2 MSTN GHRL WNT2 TNFRSF1A RSPO2 TNF EPHA4 FAM3C FGFR1 LRP1 ERBB4 PTPRS EFNA3 NECTIN4 EGFR NTRK3 CLEC2D SIGLEC1 EPB41L1 MS4A4A KL ERFE TNFSF10 NGFR DDR1 TNFSF11 CD177 ENHO GUCA2B NTF3 LILRB1 BMP5 NETO2 NPY2R CALCR TNFRSF14 CEACAM6 BAG6 TNFRSF1B GDF6 NECTIN1 NECTIN3 SPN NRG1 TNFSF9 CCL27 CD47 NMUR1 CCL13 SCTR APP ADM2 IL33 CCR2 FZD2 DLL3 F11R ADGRG5 IL1B NCR3LG1 DAG1 CD86 CD44 NCAM1 BMP2 VEGFB APLNR SEMA3F CADM3 WNT4 ALB PLAUR ACVR2B SEMA6D TNFRSF4 C5AR1 FLT1 CADM4 LGR6 INHBA IL15RA BMP7 CD34 ADGRE5 EFNB1 CD226 TNFSF13B TEK KLRF1 SEMA3C IL10 BMP6 GRIN2C SORL1 RXFP1 CD22 EPHA1 AMH FGFR2 ROR2 CCL14 CD38 PDGFRB FPR2 SLC1A5 TNFRSF9 EFNA4 NOTCH2 IL16 C3AR1 CXCL9 SEMA3A OSM RSPO3 ACKR4 GLG1 FZD8 CCKBR RIPK1 ROR1 FGFRL1 BTC CCL15 CNR2 FPR3 ADGRV1 EPHB4 LILRB4 CXCL12 FGF7 MRC2 SELL ADM INHBC CCL5 DSG2 MET WNT5A PGF NPR1 RPS19 ARF1 TGFB1 VIPR1 CCL4L2 SEMA4C P2RY6 CKLF WNT3 PSAP CCL19 COLEC12 ASGR1 PDGFRA FZD4 NECTIN2 C5AR2 AGTR1 CXCR4 ALCAM PLXND1 NOTCH3 CLEC4M ANTXR1 GPR35 EDAR AGER EPHA6 KISS1R LSR GDF10 FLT4 IL7 CELSR2 CD24 CSF1 SLC7A1 CCL3L3 SELE PDGFD DLK1 IL1RN LGR4 SELPLG CD274 EGF SEMA7A ENTPD1 DPP4 RSPO4 AREG GPHA2 ADCYAP1R1 NOTCH4 IL34 EPHB2 VEGFA XPR1 CD83 HBEGF
Column: EMS151900-supplement-Figure_5_Source_Data.xlsx-7_6_PCW-gene_b

Genes (350): COL3A1 TNFRSF10A COL19A1 F10 PROS1 CALCA LAMC1 CCL16 EGFR NRP2 ANXA1 CD55 NOTCH1 PDCD1 COL1A2 LAIR1 COL9A3 KIT POMC CXCL1 INHBC CCR2 TNF EPHA4 TNFSF4 ALOX5 PDGFA DSC2 F11R RLN2 KDR CCL3L3 SEMA3E INHA CXCL8 COL26A1 IGF1 MST1 COL18A1 GIP EGF EPOR MMP2 PTPRC NRG3 TG ADGRG5 COL15A1 FN1 NMU TNFSF12 NPR1 KLRB1 DLL1 ANGPT2 ERBB3 FGFR1 GALR3 VTN CD28 GPR37L1 PVR SEMA4A CXCL12 MIF CD200 C5 CEACAM6 COL5A1 RLN1 TNFSF10 TGFB3 CD160 FZD9 COL13A1 ADRB2 DLL3 THBS1 COL4A1 EPHB1 CCL4L2 CALCR TTR FAM3C CALCB CRTAM CX3CR1 COL24A1 LRP5 COL21A1 CCL3 F2 IFNG CCR6 FZD6 BDNF NECTIN2 RSPO2 COL4A2 NTF3 EFNA3 FGF19 FBN1 ERBB4 ADORA1 COPA CD47 CXCL10 BMP7 NOTCH3 GDF9 TGFB1 LGALS9 CD48 MSTN CD52 CCL19 GDF11 EPHA1 IL1B GPR19 ICAM3 MERTK FGFR3 HGF PF4 C5AR1 SELP CXCL11 THY1 ICAM1 JAM2 PLXNB2 CCRL2 INHBE CCL4 NRG2 NCAM1 TNFSF15 TNFSF11 EPHB3 TBXA2R GRIN2D COL1A1 EPHA2 COL7A1 CD99 TNFRSF13C CDH1 NPR2 ESAM CEACAM1 SPN CD226 COL9A1 WNT3 NRG1 TNFRSF10C CD46 CD1D PGRMC2 TGFB2 EPHB6 PLXNB1 MDK SCT HLA-G CD96 NPPA CLEC2B TYRO3 SCGB3A1 PDGFRA COL4A6 CXCL17 COL6A1 MADCAM1 COL6A3 ACKR2 PTN ADCYAP1 GHRHR FGF2 GPHA2 CCL25 APP WNT7B VEGFA FFAR2 VWF EPO NECTIN1 SPP1 CD6 BMP2 IL16 EPHB2 FGF17 EFNB2 LGR5 COL6A2 CCN6 SAA1 COL4A5 TNFSF14 IAPP NGFR TNFRSF1B COL22A1 PDGFB FGF10 FGF18 HLA-F CORT LGR4 AVP CD2 CXCL5 HLA-DPA1 VEGFD CD40 JAM3 SELE COL2A1 JAG1 FPR3 COL5A2 AGT NOTCH2 CSF1 KISS1 ADGRL1 DPP4 GPR37 ICAM4 EFNA1 EREG PLAUR EFNA4 TEK CSPG4 PTHLH GAL LAMA3 PECAM1 GALR1 TFRC CCR1 TIMP1 PLD2 COL6A6 CCL21 FGF1 GP1BA RSPO4 MET FLT4 SEMA7A ACE2 VCAM1 CCL5 COL27A1 CD44 HLA-C LRP1 COL11A2 LTBR AXL EPHB4 CMKLR1 TNFRSF1A CCL2 EFNA5 CXCL2 NPR3 GRN GRIN2A CCR10 PTGER3 HLA-DPB1 PLG SELL CADM1 NAMPT COL14A1 KNG1 LRP6 FLT1 FZD7 CSF1R EDN2 PTGIR CXADR APELA COL16A1 COL4A4 ADGRV1 EDA NRP1 PODXL COL4A3 PLXNC1 PYY TNFRSF11B NCR3 ICAM2 DLK1 XCL1 FGFR2 CADM3 IL15 COL9A2 PDGFRB LAMP1 C3 FGF7 RSPO3 ACVR2A ADORA2B BTC WNT5A COL8A1 CD74 TNFSF9 GALR2 NTF4 ADORA3 FCGR2A ACKR3 WNT2B IDE NGF SIRPA IGF2 NOTCH4 TNC CD72 OXT DLL4 PLA2G2A WNT2 DSG2 BMP8B GUCY2C NTSR1 COL12A1 WNT4 TNFRSF10B COL11A1 FGFR4
Column: EMS151900-supplement-Figure_5_Source_Data.xlsx-8_1_PCW-gene_a

Genes (324): GDF6 NPPC EPHB2 LILRB1 BTC NGFR COLEC12 LSR FGF23 ADGRV1 DSC3 CELSR2 SEMA4C EGFR EFNB2 CCL3 ANGPT1 CD44 CCR4 FZD4 PTPRK RSPO4 F11R IL15RA BMP2 SEMA3C NPY2R NOTCH1 SEMA4D ESAM ERBB3 KLRG1 CCR1 FGFR1 IL33 ADGRG5 APLNR INHBE PLAUR CCL23 LRP1 CD96 PTN GDF11 PTGER4 KL SELE TNF MST1R FZD3 CCL5 NMUR1 EGF ADGRE5 FLT1 CCR5 PDGFC SORL1 FZD2 VSIR WNT3 GALR1 NTF4 IGF2R SORT1 KLRF1 IL1B NOTCH4 NECTIN4 FPR3 KISS1R FAM3B PILRA IL16 VEGFA GDF10 CCL20 NTS CCL27 CXCR4 RIPK1 CCR2 CD38 TGFA PGF SEMA3A MET SIGLEC1 EPHA2 ALCAM CD83 NRG1 RARRES2 IL7 CCL4L2 ARF1 IL15 DAG1 CCR10 ASGR1 FGFR2 HGF WNT4 IL34 NECTIN1 ACVR2B AREG KITLG NTRK3 CADM1 ANTXR1 BAG6 MARCO BMP7 CD200R1 TNFRSF1B LGR6 FGFR4 TNFSF9 CADM3 EDA2R AXL GHRL NCAM1 GRIN2C CCL13 GDNF SPN MC1R TNFSF13B CD24 TNFRSF9 SEMA4G NECTIN3 GUCA2A BDKRB1 TYRO3 PLXND1 PDGFD IL10 VIPR2 FAS RXFP1 WNT5A TGFB1 CELSR3 CD86 TNFRSF25 HEBP1 EFNB3 ROR2 MS4A4A DLK1 SLC1A5 FGFRL1 FAM3C MRC1 VIPR1 ACKR3 INHBA AMH FZD5 NPR1 ITGAL EPHA6 CD226 NRG4 LGR4 ENTPD1 GAS6 INHBB ADM2 IDE SEMA3F AGTR1 PSAP VEGFB CCL28 DPP4 OXTR TNFRSF12A MIF CXCL9 LTB CD58 BDNF BMPR1A GRN FZD8 CALCR DLL4 SEMA7A PDGFRA TNFRSF1A EPOR HBEGF GPHA2 PTH1R EPHB4 C5AR2 BMP5 NETO2 APP CD47 MSTN CD209 CKLF CADM4 CD22 EFNA5 AGTR2 AGER CX3CL1 BMP6 PDGFRB IGF1R SCTR TNFRSF10D EDNRA ENHO SCGB3A1 SLC7A1 FZD1 DSG2 RSPO2 EFNA4 BMP4 ADM EPHA1 SELL IL1RN FPR1 ERFE CCL14 EFNB1 NTRK2 NCR3LG1 KDR CLEC2D GAL GDF7 LILRB4 CXCL12 PTPRS CD34 JAM3 C3AR1 CSF1 SSTR1 FPR2 CCL15 MRC2 C5AR1 EPHA7 JAG2 CEACAM6 TEK SMO EFNA3 VEGFC LTBR FGFR3 NPR3 ADCYAP1R1 NPR2 NOTCH3 GALP CCL2 TNFRSF4 NOTCH2 FGF7 CCL19 FLT4 CCL4 SIRPA NTF3 ACKR1 CLEC4M WNT2 TNFRSF11A JAG1 SELPLG LIF SIGLEC10 CD274 CD177 HAVCR2 P2RY6 NECTIN2 PTPRZ1 TNFSF10 DLL3 ADRB2 CLCF1 TNFRSF14 IL11 EPHB1 NPY1R COPA RPS19 FGF9 EPB41L1 CCN3 ROR1 SEMA6D LILRB2 GPR35 EPHB3 ACKR4 TNFSF11 XPR1 DDR1 GLG1 OSM ERBB4 CD244 CNR2 EPHA4 RSPO3 CCL3L3 ALOX5AP INHBC TGFBR3 ALB
Column: EMS151900-supplement-Figure_5_Source_Data.xlsx-8_1_PCW-gene_b

Genes (291): WNT2 EPHA4 CD46 TNFSF15 KIT PROS1 TNC APP CD74 FGF1 DSG2 CCR6 MMP2 FGFR1 CD40 IDE FGF7 COL4A5 PECAM1 COL5A1 COL14A1 TNFRSF1B PTGIR COL9A1 NPR3 NGFR CXCL5 COL4A4 TYRO3 CD160 EPHB1 CXCL11 EDA PLXNC1 WNT7A COL7A1 ADGRG5 ADGRL1 ICAM2 THY1 FLT1 BMP7 ALOX5 COL9A2 COL6A1 CEACAM1 CCL5 FGF18 IL15 GPR19 EPHA1 TGFB3 PLXNB2 CSF1 CSPG4 CCL4L2 COL1A1 CRTAM MSTN CALCA CD47 HLA-DPA1 PLD2 CXCL1 HLA-C EPHB3 COL6A6 NPR1 KDR NOTCH4 PDGFRB SCT COL4A1 COL21A1 PDGFA CD52 PDCD1 DSC2 F10 TNFSF11 ADORA1 CDH1 IL1B C5 DLK1 TFRC DLL4 NRP1 VEGFA SELE TNFSF12 CCL2 TGFB2 PTN FBN1 FGFR4 CD1D COL13A1 LAMP1 DLL1 PLA2G2A ADORA3 TTR NRP2 RLN2 NMU KLRB1 CX3CR1 CD226 PGRMC2 PDGFB CSF1R CD44 EGFR IFNG PLAUR CCR10 FGFR2 COL26A1 CCR1 SIRPA F11R ICAM4 TNFRSF13C GDF11 CD48 TEK EPHB6 HLA-DPB1 LRP1 VCAM1 FGF2 EFNA1 CALCR COL1A2 NOTCH2 AGT BMP8B TNF F2 TNFRSF10C TNFSF4 IL16 CD96 COL24A1 WNT7B COL9A3 SPP1 ANXA1 HLA-F RLN1 MIF TIMP1 LGR5 JAM3 THBS1 MET NPR2 ANGPT2 CXCL8 FGF17 EPHB2 POMC WNT4 ICAM1 PDGFRA ADORA2B TNFRSF10B EFNA4 WNT2B IGF1 EPHB4 LRP5 CXCL10 GRN CCL21 SELL NECTIN1 LGALS9 SPN FZD6 AXL CD6 NECTIN2 EREG TNFRSF1A MERTK ERBB3 LAIR1 EFNA5 PODXL CD200 CCL3L3 C5AR1 FN1 CCL4 NAMPT CXCL2 CADM1 COL8A1 CMKLR1 GRIN2D CD55 NOTCH1 LGR4 FZD9 LTBR CADM3 NGF NCAM1 COL22A1 ICAM3 JAG1 IAPP C3 MDK GPR37 CLEC2B COL11A2 TNFRSF11B CXCL12 COL5A2 VTN COL3A1 HGF SEMA7A TGFB1 CD99 ACKR2 COL16A1 IGF2 ADRB2 BMP2 FLT4 TNFSF10 NRG2 NCR3 COL6A3 ACKR3 PF4 GALR2 NRG1 ESAM COL18A1 MADCAM1 DPP4 EPHA2 COL2A1 GP1BA VWF COL11A1 COL15A1 FFAR2 PTPRC LRP6 LAMA3 EFNB2 FGFR3 EFNA3 SCGB3A1 GDF9 TNFRSF10A LAMC1 EPO COL4A2 CD28 COPA PTHLH COL12A1 JAM2 CD72 SEMA4A COL4A6 TNFSF9 FAM3C CCL3 CD2 COL4A3 TNFSF14 EPOR COL6A2 FPR3 CCL25 COL19A1 RSPO4 COL27A1 CXADR HLA-G PVR NTF3 TBXA2R
Column: EMS151900-supplement-Figure_5_Source_Data.xlsx-9_1_PCW-gene_a

Genes (266): NOTCH1 KDR CCL13 BAG6 TEK EFNA4 CD44 AMH INHBA ALCAM FPR1 EDA2R C5AR2 KITLG AREG BMP7 FZD3 CD83 SPN FGFR3 PLAUR TGFA C3AR1 CD200R1 FPR3 LILRB1 CCL4 PILRA IL1B HBEGF NTF3 RARRES2 ERBB3 DAG1 TNFRSF11A CD58 VSIR NOTCH2 LGR4 EFNB2 CCL23 MSTN CADM3 NTRK3 SCTR ALB COPA CXCL12 FGFR1 BMP5 TNFRSF1A ANGPT1 IL33 MARCO AGTR1 HGF LRP1 ADM FPR2 PDGFRB LTB CCR1 EFNA5 ALOX5AP ARF1 PDGFRA ENTPD1 SLC7A1 TNFRSF4 PDGFC NRG1 VIPR1 WNT2 DSG2 CD244 SORL1 P2RY6 GDNF MET PDGFD NCAM1 WNT4 SEMA4D ESAM CCR4 EGFR TNFRSF12A SEMA4G SIGLEC1 CCR10 ITGAL VEGFA OSM CLEC4M IGF1R SEMA3C BMP2 AXL XPR1 RPS19 AGER VEGFB SELL GDF11 EPHA4 SELPLG SEMA6D EPB41L1 NMUR1 FGFR4 HAVCR2 EFNB3 RXFP1 EPHA1 CCL20 CADM1 CCL3L3 BMP4 CD86 FAM3B GAL NETO2 MS4A4A SMO CLCF1 BMPR1A FGF23 NPPC TNFSF13B TNFRSF10D TNFSF10 LILRB4 NTF4 EPOR FGFR2 DLK1 JAM3 DDR1 IL15 GRN MC1R PGF SORT1 TNFSF11 C5AR1 CX3CL1 MRC2 SIGLEC10 GDF7 FZD8 CCL5 CXCR4 CCL14 WNT7A HEBP1 ACKR4 CD274 CD22 TNF TNFRSF9 PSAP ADRB2 FZD5 DLL4 NECTIN3 FGF7 IL7 LTBR EPHA7 COLEC12 SELE LDLR NOTCH4 IL34 SLC1A5 NGFR CCL2 IL16 ERFE GLG1 CALCR EFNB1 CD47 SIRPA PTN SCGB3A1 EPHB2 EPHA2 KLRG1 FAS FZD1 FZD4 PTPRK TGFB1 EPHB3 ENHO IL10 TNFSF9 MRC1 JAG1 RSPO4 DSC3 ACKR3 IDE CCL4L2 FAM3C CCL28 INHBB TYRO3 CD209 NECTIN1 PTPRS GRIN2C GDF6 DPP4 NOTCH3 FLT1 TNFRSF1B PLXND1 PTH1R BMP6 CD38 SEMA3A ACKR1 CD226 MIF CKLF CADM4 ANTXR1 CD96 GHRL TGFBR3 VEGFC NCR3LG1 EPHB1 APP LIF IL15RA ADGRE5 SEMA4C CD34 PTGER4 IGF2R CSF1 FLT4 IL11 RIPK1 CCL3 FZD2 LSR ADGRG5 CCL15 GAS6 RSPO3 SEMA7A EFNA3 SEMA3F TNFRSF25 NECTIN2 KLRF1 IL1RN CNR2 EPHB4 TNFRSF14 LILRB2 CLEC2D
Column: EMS151900-supplement-Figure_5_Source_Data.xlsx-9_1_PCW-gene_b

Genes (344): NRG1 EPHB6 COL26A1 EDA COL4A4 NCAM1 C3 CD47 KISS1 CD226 IGF2 COL15A1 RLN1 GPR19 IL1B CCR1 TNFSF9 NMU CD48 GPR37 C5 CD1D PODXL COL3A1 HGF CD44 CD74 TGFB1 FGFR3 NRG3 TNF FGF19 CCL16 GALR2 COL2A1 ADGRV1 LAMP1 KDR THBS1 NGFR DLL3 COL6A6 TNFSF15 BMP2 ADCYAP1 NCR3 JAM2 NOTCH1 COL1A1 COL11A1 CLEC2B CCL21 SPN CRTAM FZD9 CALCR PECAM1 POMC EGFR FGF1 FLT1 EPHA1 NTF3 APELA NPR2 THY1 CD96 APP LAIR1 FAM3C VEGFD PLXNC1 LGALS9 F2 CXCL8 FGF17 NPR1 MET AVP COL4A3 FGFR4 PDGFB COL19A1 COL4A5 RLN2 NPR3 CD6 SELP ESAM EPHA2 CALCA CCL3L3 EPHA4 PTPRC NOTCH2 PDGFRA CADM1 TNFSF4 FGF7 ADGRL1 ACE2 COL9A3 COL12A1 TEK ICAM3 VCAM1 COL4A1 NTF4 NECTIN2 CCN6 KNG1 MIF COL22A1 COPA EREG NTSR1 ACKR2 NOTCH4 MSTN CXCL11 LRP1 WNT4 CCL4L2 GDF11 TNFSF12 PF4 SAA1 VEGFA IDE GAL HLA-DPA1 CADM3 ICAM4 PLAUR PLXNB1 TGFB3 TNFSF10 COL16A1 IL15 TNFSF11 CD40 ACVR2A HLA-DPB1 WNT2 TNFSF14 HLA-G CCL3 ICAM1 ADORA3 FGFR2 SEMA4A COL5A1 BDNF CCR2 RSPO3 WNT7B NECTIN1 COL4A2 ERBB4 ADORA1 OXT CCR6 LTBR EPHB3 COL8A1 CD28 COL6A1 PLD2 PTN HLA-F SEMA3E PVR FN1 CDH1 NRP1 CD160 FCGR2A PDGFA TNFRSF1A PTHLH C5AR1 IGF1 FZD6 FBN1 COL21A1 ICAM2 MST1 SIRPA TNFRSF11B FGFR1 DSG2 ERBB3 AGT VWF EPO SCGB3A1 CCL4 PLG GHRHR PLA2G2A WNT3 CD55 COL18A1 INHA MADCAM1 RSPO2 INHBC F11R PTGIR CD2 SELL XCL1 COL6A2 FGF18 SPP1 TNFRSF10A CSF1 LAMC1 NPPA NAMPT LGR4 LGR5 MDK TNC COL1A2 ANXA1 CCL19 GALR3 DSC2 GRN GPR37L1 CD72 TNFRSF10B COL6A3 AXL CCL25 CCRL2 MERTK CCL2 EFNB2 COL11A2 EFNA1 HLA-C COL4A6 COL5A2 SCT CXCL10 GUCY2C ANGPT2 CXCL2 FLT4 F10 TTR CMKLR1 NRG2 COL14A1 PGRMC2 ADRB2 ADORA2B NGF TGFB2 CSF1R MMP2 LRP6 FGF2 GAST EGF EPOR BTC TYRO3 COL7A1 GP1BA IFNG ALOX5 NRP2 VTN WNT7A CX3CR1 IAPP EFNA3 PTGER3 TNFRSF13C WNT2B DLL4 IL16 NOTCH3 FPR3 KIT COL24A1 COL27A1 JAG1 PLXNB2 KLRB1 PYY EFNA5 TFRC TIMP1 TNFRSF10C CXADR EPHB1 GDF9 TNFRSF1B ACKR3 CCL5 EPHB4 CXCL17 JAM3 PDGFRB COL13A1 CXCL1 CD52 GRIN2D SEMA7A COL9A1 DLK1 TBXA2R EPHB2 DPP4 SELE BMP8B EFNA4 CD200 TG WNT5A LRP5 FGF10 ADGRG5 FZD7 DLL1 CD99 PROS1 BMP7 CD46 CALCB LAMA3 PDCD1 CSPG4 CXCL5 CXCL12 CEACAM1 CCR10 COL9A2 FFAR2 INHBE
Column: EMS151900-supplement-Figure_5_Source_Data.xlsx-9_5_PCW-gene_a

Genes (323): ENHO KISS1R NRG4 NCR3LG1 NOTCH2 FPR2 DLL3 JAG1 SPN CCL2 TYRO3 SMO FAM3B EPOR SIRPA IGF2R DLL4 ITGAL CD226 GPR35 ADM ANGPT1 MS4A4A EFNB2 ERBB4 MET NMUR1 EPHA2 FGFR1 IL16 NCAM1 TGFA GDNF AGTR2 JAM3 INHBE CELSR2 LRP1 RIPK1 LILRB4 SORL1 FPR1 IGF1R AREG CD274 TNFSF10 MSTN TNFRSF9 CD38 BAG6 IL33 EPHA1 OSM DSG2 CD58 JAG2 RSPO2 INHBC PSAP IL34 PILRA CCL3 CX3CL1 SLC7A1 SELE SCTR CCR10 EPHA7 COPA NECTIN4 CD34 C5AR1 FGFR2 LSR NGFR HAVCR2 KITLG TNFRSF1A NTF4 F11R HEBP1 ERBB3 BMP7 AMH CD83 CD86 TNFRSF10D CCL14 ACVR2B PLXND1 VIPR2 BMP5 FZD8 EPHB4 CCN3 PTPRK IL15RA SEMA3C TNFRSF1B ADGRV1 ROR1 KLRG1 LGR6 LILRB1 RSPO3 SEMA4G TEK KLRF1 CXCL12 CCR2 SEMA4D TNFRSF25 BDNF EFNA3 TNF IL1RN ACKR1 RARRES2 PDGFRA CCL4L2 CCL20 ASGR1 ADGRG5 CLEC2D FGFR4 LCK FGFR3 APLNR CXCR4 LTBR GDF11 CD96 P2RY6 NOTCH4 FLT1 PGF CCL27 GUCA2B NPR2 CCL13 IL15 SEMA3A HBEGF CCL28 MRC1 TNFSF13B BTC FPR3 PDGFC PLAUR CCL4 EFNA5 BDKRB1 SCGB3A1 RXFP1 VEGFB IL11 CD177 CNR2 SELPLG EFNB3 CADM1 FGF23 VEGFA NPR3 ENTPD1 FLT4 SEMA3F CLEC4M GUCA2A WNT5A PTPRS WNT7A BMP2 NPR1 TNFRSF11A SIGLEC1 ARF1 NPY2R CCKBR EPB41L1 NPPC GLG1 GDF7 LTB NECTIN1 PDGFD NTRK3 CD44 RPS19 CCR5 EGF CKLF BMPR1A CCL3L3 CADM3 SORT1 HGF GALR1 MC1R DLK1 CLCF1 ADCYAP1R1 GDF10 EFNA4 FGF9 SEMA6D GPHA2 EPHB3 ESAM VSIR CD47 SEMA7A PTGER4 EDA2R GAL EPHB2 DAG1 BMP6 GHRL APP CCL19 CCL15 NOTCH1 CXCL9 CCR4 DDR1 VIPR1 MARCO FZD5 CCR1 NETO2 IDE NTF3 SEMA4C INHBB CD24 PTPRZ1 MIF ALCAM NTS TNFSF9 SIGLEC10 IL7 FZD2 GRN TNFRSF12A CELSR3 GAS6 MST1R EPHB1 TNFRSF4 TNFSF11 DPP4 MRC2 LIF ADRB2 OXTR SLC1A5 SELL GDF6 NECTIN2 TNFRSF14 ALOX5AP IL10 NOTCH3 CD22 AGER CCL5 PTN LILRB2 ERFE TGFBR3 ACKR4 GRIN2C XPR1 NRG1 BMP4 DSC3 FGF7 LDLR NECTIN3 FZD1 AXL WNT4 CALCR ROR2 KL FAM3C AGTR1 ACKR3 EFNB1 LGR4 IL1B TGFB1 EPHA4 NTRK2 EGFR KDR ADGRE5 NPY1R C5AR2 PTH1R ADM2 FAS VEGFC CD200R1 FZD3 FZD4 PDGFRB C3AR1 FGFRL1 CD244 WNT3 ANTXR1 ALB INHBA WNT2 CSF1 CADM4 COLEC12 CD209 CCL23
Column: EMS151900-supplement-Figure_5_Source_Data.xlsx-9_5_PCW-gene_b

Genes (259): SPP1 EFNA1 COL6A3 EFNA5 CD160 TNFRSF11B CCR1 VEGFD ACKR3 SIRPA COL4A3 TNFSF15 EFNB2 COL5A2 CD74 COL6A6 LGR4 COL5A1 IL15 HLA-DPB1 ANGPT2 EFNA4 BMP2 PF4 NOTCH1 FBN1 FGF2 COL13A1 LTBR CMKLR1 TNFRSF1A GRIN2D FGFR2 JAM2 NGFR COL6A2 KISS1 COL14A1 COL27A1 CXCL12 RSPO2 EDA COL26A1 CD40 EPOR PLXNC1 FZD6 MST1 EPHA1 JAM3 NRP2 ADGRL1 IGF1 TGFB1 CXCL2 C3 COPA COL6A1 CD1D HGF COL1A2 GPR37 CD46 NECTIN1 EPHB3 TGFB3 VWF COL4A5 CD44 SPN PVR COL24A1 EGFR PROS1 CD99 PDGFA DLK1 CCL5 GRN COL18A1 BDNF ADORA2B CD55 COL3A1 MSTN KDR TNC MIF NCAM1 CSPG4 TFRC PLAUR EDN2 DSG2 FLT4 CD96 KNG1 SAA1 CSF1R IGF2 BMP7 TTR MET NPR3 ICAM3 IFNG TGFB2 ACKR2 COL16A1 LGALS9 WNT2B PDCD1 NOTCH2 PECAM1 COL7A1 TEK TNFSF14 CXCL1 ALOX5 NCR3 LRP5 FN1 COL9A3 THY1 KLRB1 TYRO3 SCGB3A1 F11R ADORA3 EPHA2 COL15A1 CD47 ADGRG5 COL4A2 APP CXCL8 GDF9 COL4A6 VEGFA ANXA1 WNT7A MDK FGF7 ICAM2 COL8A1 CCL3 F2 CCL4 TNFRSF10A IDE AXL ICAM1 CXCL10 CCL2 EPHB6 LRP1 COL2A1 ESAM C5AR1 COL4A4 COL9A1 LAIR1 PTN CD2 FAM3C PLD2 COL12A1 SEMA4A JAG1 INHA COL11A1 PDGFB HLA-G PTPRC CCL4L2 NRP1 ADORA1 COL21A1 FPR3 PLA2G2A CD200 COL11A2 TNFSF9 CD52 F10 CDH1 VCAM1 NMU PLXNB1 FGFR3 ICAM4 LAMC1 NPR2 HLA-DPA1 PLXNB2 HLA-F ERBB3 THBS1 DSC2 PDGFRA NAMPT COL9A2 CCL3L3 EPHB2 LAMP1 POMC MERTK TNFRSF1B VTN EFNA3 CADM1 TNFSF12 LRP6 WNT2 PTGIR PTHLH TBXA2R EPHB4 NECTIN2 FGFR1 GP1BA PODXL FGF1 MMP2 FFAR2 NPR1 NRG1 CXADR CCR6 FLT1 CD72 CSF1 PTGER3 CD28 COL19A1 ADRB2 CADM3 HLA-C TNF WNT5A FGFR4 GDF11 LAMA3 TNFSF10 TNFRSF10B SEMA7A DLL1 IL1B PGRMC2 CD6 CEACAM1 EREG CRTAM COL22A1 DPP4 COL4A1 TIMP1 COL1A1 SELL
Column: EMS151900-supplement-Figure_5_Source_Data.xlsx-10_2_PCW-gene_a; EMS151900-supplement-Figure_5_Source_Data.xlsx-11_3_PCW-gene_a

Genes (238): HEBP1 PTPRK NMUR1 PILRA ENTPD1 DSG2 EFNB1 SEMA4C SIRPA SORL1 MRC1 IL1RN CXCL12 IL34 EPHB2 ALOX5AP ESAM LTBR CCL14 TNFRSF25 NCR3LG1 SELL CXCR4 CLEC2D NCAM1 BMP4 IL11 CLEC4M DLK1 FGFR1 DAG1 CLCF1 CCL5 COLEC12 PLXND1 GDF11 CD34 DPP4 KLRG1 RSPO3 FAS TEK LRP1 CCL13 IL10 MS4A4A C3AR1 PTPRS SORT1 CCL28 DLL4 LDLR SELPLG CCN3 TNFRSF12A JAG1 NETO2 SCGB3A1 EFNA3 EDNRA APP GAS6 FZD3 FAM3C CCL20 TNFSF10 GDF7 WNT5A RARRES2 CCL3L3 OSM LILRB4 CCL27 VEGFA PTGER4 CCL3 GAL CD47 VEGFB EFNB3 TGFA CADM4 NOTCH1 ERFE BDNF TYRO3 IL16 KDR F11R LSR CD83 SEMA6D KISS1R INHBA BAG6 PSAP NPPC ADGRE5 SEMA3C TNFRSF14 DSC3 MARCO ACKR1 AXL EPHB3 CADM1 GRN FLT4 FGFR2 HAVCR2 TNFRSF1A ALCAM GDF10 MET LTB LGR4 DDR1 ADRB2 MRC2 FZD5 RIPK1 CD22 IL15RA TGFBR3 FZD2 CD274 NGFR AGER CD200R1 BMP6 FPR1 PDGFRA PDGFC XPR1 LILRB2 SEMA3F ARF1 INHBB CCL2 SEMA7A ALB SIGLEC1 BMP7 FGFR3 FGFR4 CCL4L2 ANGPT1 CD96 GDF6 EPHA7 SMO EFNB2 ROR1 SPN AREG RPS19 EDAR PTH1R PGF CD86 ADGRG5 PDGFD SLC7A1 TGFB1 GHRL TNFSF13B SLC1A5 EFNA5 CD44 CCL4 CKLF CD38 ROR2 EPHB4 P2RY6 EFNA4 TNFRSF1B IL7 HGF EPHA1 TNFSF9 PDGFRB NECTIN4 BDKRB1 TNFRSF9 TNF IDE KITLG IGF1R COPA VSIR NECTIN1 BTC FPR3 ITGAL GDNF EPB41L1 CCL23 CD58 FLT1 SIGLEC10 SEMA4D SEMA3A NECTIN3 CCR5 CSF1 CD209 ANTXR1 CELSR2 BMP5 MC1R FGFRL1 LILRB1 EGFR MSTN NRG1 NOTCH2 MST1R CADM3 CCR1 FZD1 FGF7 TNFRSF10D EPHA2 IGF2R PTN BMP2 HBEGF JAG2 FZD4 FAM3B FGF23 LIF IL1B MIF VEGFC JAM3 FPR2
Column: EMS151900-supplement-Figure_5_Source_Data.xlsx-10_2_PCW-gene_b; EMS151900-supplement-Figure_5_Source_Data.xlsx-11_3_PCW-gene_b

Genes (336): LAMC1 CCL3L3 EFNA1 CXCL10 WNT7B ANGPT2 FGF2 APELA TNFRSF13C CSPG4 KLRB1 CCR6 CCL4 COL9A2 HLA-DPB1 F10 CADM3 ERBB3 COPA IFNG COL8A1 EPO JAG1 TNFRSF1B CD1D CD52 PLXNC1 PVR COL22A1 CCL2 DSC2 KNG1 EGF GP1BA LAMA3 TNFRSF10A NRP1 ACKR2 CEACAM6 ACVR2A EPHB1 COL6A6 TTR FGF17 KIT F11R CD200 SELP CD55 SCT CXCL1 DPP4 TNC TFRC MSTN EPHB6 LGALS9 FGF18 MERTK WNT4 NPR2 TNFSF10 COL6A2 IAPP ICAM3 BMP8B FLT1 TEK NGFR COL6A3 IGF1 PDGFA CD99 CCR1 COL5A1 CCR2 CCN6 CCR10 IL16 OXT TNF PLA2G2A COL4A3 FFAR2 EFNA4 FGF1 INHBC COL4A4 CCRL2 SAA1 ADORA3 EPHA2 MADCAM1 PTGIR C5AR1 EPHB2 TYRO3 ADGRL1 PLAUR TNFSF9 EFNA3 LGR5 COL13A1 CLEC2B HGF NPR1 CSF1R NGF IL1B CCL4L2 GPR37 MIF TNFSF11 AXL COL4A5 TBXA2R ICAM2 DSG2 BMP2 APP COL15A1 DLL3 VCAM1 CXCL8 COL4A1 PYY HLA-DPA1 CD160 DLL4 CD226 LAIR1 VTN COL21A1 EPHB3 TGFB2 FZD7 ADRB2 ADGRG5 MDK FGF10 FCGR2A CRTAM CCL3 THY1 IGF2 CEACAM1 NRP2 ERBB4 WNT2 VEGFD SEMA7A MMP2 BMP7 TNFSF12 FGF7 CALCR CCL5 COL26A1 NCAM1 TGFB1 PTN LRP1 BDNF VWF PODXL GDF9 CADM1 COL27A1 DLK1 COL16A1 GUCY2C COL4A6 FZD6 PLG CXADR GRN ESAM CXCL11 NECTIN1 NOTCH4 TNFSF15 LAMP1 F2 LTBR COL1A2 PDCD1 XCL1 WNT2B TIMP1 ADCYAP1 SELE GPR19 GDF11 PLXNB2 COL11A2 CD47 EPHA4 FGFR3 AVP NRG1 DLL1 NRG3 PTHLH GALR2 WNT3 FGFR1 EFNB2 CMKLR1 RLN1 NAMPT COL3A1 TNFRSF1A WNT5A POMC INHA FLT4 CCL19 SELL CD6 FAM3C PLD2 JAM2 ACE2 ADORA2B COL24A1 GAL C3 NTSR1 CCL16 COL18A1 COL1A1 PROS1 EGFR NMU NECTIN2 CCL25 NOTCH1 MST1 LRP5 CD74 EPHA1 JAM3 SPP1 IL15 IDE COL2A1 TNFSF14 FN1 ICAM4 CD2 C5 RSPO3 NOTCH3 PF4 GPHA2 COL9A3 COL9A1 NOTCH2 COL6A1 HLA-C ICAM1 HLA-F LGR4 EPHB4 SPN TNFSF4 CD46 KDR NTF3 FGFR4 TNFRSF10C TGFB3 EFNA5 CD28 CD48 EDA COL14A1 ALOX5 SEMA3E COL12A1 COL19A1 SEMA4A PTGER3 TG CXCL2 CXCL12 VEGFA FZD9 CXCL17 NPPA THBS1 ADORA1 CALCA CD40 COL4A2 EPOR FGFR2 SCGB3A1 PTPRC ADGRV1 PDGFB PECAM1 MET PDGFRA AGT CD72 GPR37L1 INHBE GRIN2D CDH1 NPR3 FBN1 COL7A1 ANXA1 LRP6 SIRPA ACKR3 FPR3 CD44 CD96 CSF1 PGRMC2 CX3CR1 PDGFRB GIP PLXNB1 NCR3 CXCL5 COL11A1 CCL21 TNFRSF10B COL5A2 HLA-G EREG BTC TNFRSF11B
Column: EMS151900-supplement-Figure_5_Source_Data.xlsx-12_PCW-gene_a

Genes (314): DAG1 PLAUR NRG1 MRC2 NPR3 IL7 ENTPD1 GPR35 CCR4 CCR1 SLC7A1 NCR3LG1 EPHA4 SORL1 GRIN2C NECTIN3 COPA NPPC SELL FAM3C SIGLEC1 VIPR2 DDR1 GALR1 NPY1R NTRK2 EFNA4 GRN EPHB2 CD34 CD96 C5AR2 CD209 BAG6 CSF1 NGFR EPHA2 LGR6 CD83 IL1B LRP1 CCR5 NECTIN2 CXCL9 MRC1 SEMA4C EGFR OXTR TNFSF11 FGFR2 CLEC2D NTS IL15RA IDE IGF2R ALOX5AP ESAM HAVCR2 EPB41L1 HBEGF MARCO KDR CXCL12 CCR10 FZD2 FPR2 CLEC4M TNFRSF11A RIPK1 TNFRSF1B DSC3 PSAP CCL4L2 CD47 SELE SCTR FGF23 LILRB4 AGTR1 FGF7 INHBB ACKR4 CCR2 TNF LILRB2 IL1RN ITGAL NETO2 EPOR DPP4 IL33 PLXND1 CCL23 LGR4 CD226 TNFRSF25 EFNA3 NPR2 MET RXFP1 FZD1 CCL20 CD44 SEMA3A HGF EDA2R NTRK3 CCL5 CCL28 CCL27 CCL15 AXL CD58 INHBA LTBR PDGFD AMH PDGFRA FAS BMP2 BDNF CXCR4 IGF1R COLEC12 FGF9 JAM3 WNT5A PTPRK FZD8 BTC NECTIN1 VSIR CCL13 PTPRZ1 AGTR2 SEMA7A EFNB1 ADCYAP1R1 TGFBR3 HEBP1 FAM3B C3AR1 BMP6 PTGER4 CCL3L3 ALCAM FZD3 FLT1 CCL3 EPHA6 RSPO3 FGFR1 NMUR1 CCN3 SMO IL16 MST1R PTH1R IL34 EPHB4 FZD5 OSM ROR1 EPHA7 IL10 P2RY6 ADGRE5 ERBB4 LILRB1 SIRPA KL WNT4 SORT1 PTPRS XPR1 AREG LTB BMP5 KLRG1 TNFSF10 ADRB2 ASGR1 APLNR ARF1 TNFRSF10D JAG2 TNFRSF9 AGER F11R TGFB1 NCAM1 ADGRV1 MC1R ERFE IL11 PILRA CD22 CADM3 TNFRSF1A SEMA6D SELPLG CD244 GAS6 VEGFB ANTXR1 ACVR2B EFNB2 GDF10 NPR1 NOTCH4 LCK C5AR1 KLRF1 GHRL DLL3 DLL4 VEGFC CELSR2 CD86 SIGLEC10 SLC1A5 FZD4 VIPR1 CLCF1 BMP7 NRG4 DSG2 NOTCH1 BMPR1A GDF7 FPR1 TNFRSF4 CCL2 PDGFC ADGRG5 CADM4 LIF MS4A4A INHBE SEMA4G PTN PGF TNFSF13B FLT4 LSR CCL14 KITLG TNFRSF12A GLG1 ADM CD38 ACKR1 RPS19 CEACAM6 BDKRB1 WNT2 INHBC TNFSF9 ROR2 CCL4 JAG1 CADM1 VEGFA TYRO3 DLK1 GPHA2 PDGFRB GAL SEMA4D EFNA5 FGFR3 GDF6 CCL19 CELSR3 GDNF CD200R1 SCGB3A1 SEMA3C EPHB3 TNFRSF14 GDF11 ALB ANGPT1 GUCA2B SEMA3F TGFA FPR3 EGF WNT3 APP EFNB3 MSTN CALCR BMP4 CD274 CD24 EPHA1 ADM2 SPN CNR2 IL15 FGFR4 ENHO EPHB1 MIF FGFRL1 CKLF TEK NTF3 ACKR3 RARRES2 NOTCH3 NOTCH2 CX3CL1
Column: EMS151900-supplement-Figure_5_Source_Data.xlsx-12_PCW-gene_b

Genes (328): POMC PLXNB1 PTGER3 NPR1 TNFSF14 CD6 GDF9 CD40 CALCB DPP4 COL5A2 HGF ICAM1 PDCD1 NPPA COL9A1 FPR3 CMKLR1 KLRB1 WNT5A CXCL10 COL27A1 DSG2 CD96 FZD6 GRN COL2A1 CXADR COL19A1 TNFRSF10A COL6A3 CCL4 VTN EPHA1 TG PYY MADCAM1 CALCA CXCL12 GPR19 COL26A1 TNFSF12 TFRC LAMA3 LTBR COL4A1 CD48 CXCL5 NCAM1 ADGRG5 CXCL1 ADORA3 ESAM CD160 CXCL8 SCT FBN1 AXL PLXNC1 TGFB3 EREG CD72 XCL1 CD226 EFNB2 ACKR3 NCR3 ERBB4 TGFB1 COL6A6 LRP1 INHA TNFSF10 PLD2 WNT7B CCN6 LGR5 CCR2 CEACAM6 COL1A2 CD74 NPR2 VEGFD IL15 PTPRC ADGRL1 CALCR FCGR2A COL5A1 PODXL THY1 PDGFRA COL9A2 CCL21 TNFRSF10B BMP2 PDGFA GPHA2 GRIN2D PLA2G2A ICAM4 LAMP1 BMP7 KIT NECTIN2 SEMA7A COL4A5 DLK1 CLEC2B CSPG4 COL4A2 SELL IFNG NTF4 EGF CCL16 FLT1 NOTCH2 VWF PLG TBXA2R EDA BDNF SIRPA CD1D CXCL17 COL21A1 PF4 CCL5 ALOX5 COL6A1 FGF10 PTGIR CD46 COL4A4 INHBE ADORA1 IL1B PECAM1 DLL1 WNT2 CD44 ERBB3 SAA1 FZD9 EGFR ADORA2B PGRMC2 LGR4 CCRL2 JAM3 AGT NTSR1 CCL25 DSC2 CSF1R LGALS9 CD2 TNFRSF1B GALR2 NRP1 CD55 ANGPT2 HLA-F COL3A1 NRG2 SCGB3A1 IL16 KDR FGFR2 HLA-DPA1 COL1A1 SELP COL15A1 CADM3 TYRO3 EFNA5 TNFSF4 LRP6 DLL4 CXCL2 NGFR NOTCH4 TNFRSF10C JAM2 CCL19 FGFR3 ACKR2 TTR ADRB2 COL9A3 TNC EFNA3 WNT2B IGF2 WNT4 MSTN THBS1 C5 PLAUR NECTIN1 TEK VEGFA EFNA1 CCR1 F10 ICAM3 CADM1 FFAR2 MMP2 EPHB3 HLA-G EPHB4 SPN NRG1 SELE IDE SEMA3E CCR10 TNFSF15 FGF1 NRP2 FGFR4 TNFSF9 MET FLT4 CRTAM ACE2 CD28 NAMPT DLL3 ICAM2 FAM3C LAIR1 EPHA2 HLA-C PROS1 FGF7 FGF18 COL16A1 FGF2 COL7A1 FGF17 MIF ANXA1 NGF TNFRSF11B CD47 CCL4L2 CXCL11 LRP5 ADGRV1 SPP1 ACVR2A EPHB2 OXT KISS1 APP EPO C5AR1 NOTCH1 PTN SEMA4A GAL COPA LAMC1 COL18A1 EFNA4 FN1 EPHA4 IGF1 FGFR1 EPHB6 COL4A3 CCR6 C3 PLXNB2 COL8A1 KNG1 COL11A1 PDGFB CD200 CSF1 NOTCH3 COL14A1 IAPP GDF11 COL12A1 PTHLH MERTK COL6A2 TNFSF11 TNFRSF13C EPHB1 COL13A1 MDK CCL2 COL22A1 TIMP1 CEACAM1 F2 HLA-DPB1 CDH1 VCAM1 BMP8B COL24A1 TGFB2 JAG1 NTF3 NPR3 COL11A2 EPOR CD52 MST1 PDGFRB GP1BA NMU PVR CX3CR1 AVP TNF CCL3L3 TNFRSF1A F11R CCL3 NRG3 CD99 COL4A6
Column: EMS151900-supplement-Figure_5_Source_Data.xlsx-14_3_PCW-gene_a

Genes (304): IL15 SELE VIPR1 IL1RN LTB ACKR4 AGTR1 HEBP1 TNFRSF12A CCL4L2 LIF FGFR4 TNFRSF11A SIGLEC1 CD200R1 CCL3L3 DSG2 CNR2 LCK BMPR1A PLAUR NOTCH4 FZD5 TNFRSF25 PTPRS XPR1 BDKRB1 SELL SCTR CCL13 DLL4 SLC1A5 CADM4 LILRB2 CD44 PTH1R FAM3B EPHA2 CD226 OXTR EFNA3 CADM3 CCL19 SEMA4G TNF CD86 IL10 SEMA3F TNFSF11 GALR1 VEGFC ADM2 BDNF MSTN NRG1 PLXND1 NOTCH1 AMH CCL3 CCL5 NOTCH2 IL11 NECTIN2 SEMA7A MC1R F11R CCL2 LGR4 EDA2R INHBA INHBB NTF3 FGFR3 ADGRG5 KDR GHRL CCR2 ACKR3 LSR ACVR2B ROR1 COLEC12 JAM3 EPHB4 NRG4 ERBB3 BMP7 SORL1 DSC3 KL ENHO TEK ENTPD1 CLEC2D GRN FPR2 NECTIN3 LILRB1 CCR1 IL1B FGFR1 MET EFNA5 WNT4 PTPRK CLEC4M NPR3 NCAM1 IL33 PDGFD PTN SEMA3C ADRB2 GAL DPP4 SLC7A1 EPHB1 CCR5 CCR10 WNT5A CD47 FGFRL1 CD274 PGF FPR1 EPHA4 MRC1 CCL15 SMO TNFRSF10D CD34 IDE JAG1 CXCL12 EPHB2 LTBR NOTCH3 CELSR2 SORT1 MS4A4A EFNB3 IL15RA MIF COPA FGF7 TNFRSF1B NPR1 NPR2 DDR1 MRC2 NECTIN1 EPHA6 CD22 GAS6 RARRES2 CD96 NCR3LG1 GDF6 GDF10 KLRG1 NGFR ADGRE5 VSIR FLT1 GLG1 PILRA EPOR APP FGF23 CX3CL1 FAS MARCO ALOX5AP AXL NTRK2 AREG MST1R CCL28 TGFA WNT2 CCL4 SEMA6D SEMA4D DLL3 KITLG ANGPT1 GDF11 LILRB4 EPB41L1 C5AR1 FLT4 GPR35 FGF9 ACKR1 NPPC NETO2 AGER CELSR3 DAG1 CD58 CKLF FAM3C SEMA4C EGFR ITGAL NTRK3 FGFR2 ALCAM HBEGF CADM1 TNFRSF9 IGF1R IL7 TNFRSF1A CCL27 SCGB3A1 INHBE CXCR4 CSF1 ASGR1 VEGFB CD83 EPHA7 TNFRSF14 TGFBR3 DLK1 CCL14 FPR3 CEACAM6 VEGFA ERFE ALB IL16 SIRPA IGF2R GRIN2C GDF7 SIGLEC10 C3AR1 BMP4 RPS19 ANTXR1 BMP5 JAG2 HGF CD24 BAG6 CCL20 CCN3 PTGER4 CLCF1 NTS CCL23 PDGFRB SPN EFNA4 TNFSF9 FZD3 EFNB1 HAVCR2 EPHB3 RIPK1 EGF ADGRV1 CD38 PDGFC FZD8 TNFSF13B CALCR CD209 PDGFRA NTF4 ADM ROR2 TNFRSF4 BMP2 SELPLG NPY1R KISS1R GPHA2 OSM LRP1 ARF1 ERBB4 TGFB1 FZD1 ESAM TYRO3 BMP6 CXCL9 EPHA1 CD177 CCR4 EFNB2 P2RY6 FZD2 SEMA3A FZD4 NMUR1 TNFSF10 KLRF1 C5AR2 RSPO3 CD244
Column: EMS151900-supplement-Figure_5_Source_Data.xlsx-14_3_PCW-gene_b

Genes (306): TNFRSF11B ICAM4 CCR2 COL6A1 NPR2 LGR4 ADGRG5 ERBB3 CD160 F11R ADCYAP1 ESAM PLA2G2A BDNF DSG2 SCT LAMP1 NRP1 CCL3L3 MET EPOR NECTIN2 CRTAM FGFR1 PDCD1 TNFSF12 POMC PODXL ANGPT2 CCN6 EFNA1 COL12A1 EPHB6 PLG CCL2 NRG3 C3 VTN CD44 KLRB1 COL9A3 SCGB3A1 FCGR2A CXCL8 CCL25 NCAM1 CD72 COL9A1 CD200 VEGFD THBS1 ICAM1 COL3A1 COL6A6 PTN NMU TTR COL7A1 NRG2 GALR2 GDF11 BTC COL27A1 CMKLR1 TNFRSF10C TEK COL5A1 ANXA1 ICAM2 CCL19 COL19A1 SIRPA ACKR2 GRIN2D HGF PTGER3 CCL21 TG COL4A5 CD48 TNFSF11 LRP5 NTF3 IGF1 COL16A1 GP1BA OXT WNT2 TYRO3 WNT7B CD6 LRP6 EFNA4 CX3CR1 TNC CEACAM1 SELE FFAR2 EPHA1 VEGFA EPHB2 WNT5A CEACAM6 CALCA ADORA2B PVR MIF COL6A2 PGRMC2 BMP8B NRG1 FGFR4 GDF9 FLT1 FPR3 CSF1 AGT EPO CXCL10 C5 NAMPT CXCL2 CXCL17 COL11A2 TGFB3 CD46 CD40 SPP1 COL26A1 CD226 TGFB1 CD1D ADORA1 DLK1 INHBC TNFRSF1B KIT CD47 TNFSF4 PLD2 GRN FAM3C DLL4 COL14A1 CD99 CSF1R CADM1 COL15A1 COPA CALCR EPHA2 FLT4 GPR19 JAM2 TNF CXCL11 CCR10 ACE2 ICAM3 EPHB4 WNT2B F10 FBN1 F2 ACVR2A ADGRL1 CCL16 IDE XCL1 TNFRSF10B COL13A1 PDGFA IL15 COL18A1 TNFRSF1A COL11A1 GAL FGFR2 NRP2 CCL3 FGF7 LAMA3 COL9A2 ADORA3 TNFRSF13C DLL1 ADRB2 CLEC2B JAM3 CCR1 CDH1 CD55 ERBB4 EGFR IL16 DPP4 PTPRC ALOX5 TNFRSF10A MDK PECAM1 TNFSF9 VCAM1 MADCAM1 HLA-G PDGFRA INHBE TFRC SEMA3E JAG1 CCL4 TNFSF15 NGFR TNFSF10 HLA-DPB1 SELP IL1B FZD6 THY1 TIMP1 PTGIR APP EPHB1 DLL3 COL4A4 CCL4L2 LGALS9 PF4 TGFB2 COL21A1 NOTCH3 EPHA4 COL6A3 EREG LRP1 HLA-F ACKR3 PDGFB COL5A2 CXADR EPHB3 CCRL2 HLA-C NECTIN1 NOTCH1 FZD9 CXCL12 COL8A1 COL1A1 COL4A6 PLXNC1 NCR3 SPN MSTN BMP2 NOTCH4 COL22A1 SEMA4A SELL TBXA2R CD96 CD52 PLXNB2 DSC2 FN1 IAPP IGF2 LTBR COL1A2 COL4A3 SEMA7A CD2 C5AR1 AXL FGFR3 FGF10 TNFSF14 PLAUR LAMC1 KDR CCR6 PLXNB1 CALCB COL24A1 NOTCH2 COL4A2 IFNG MERTK LAIR1 NPR1 EFNA3 PDGFRB CD28 CCL5 PROS1 COL4A1 EFNB2 BMP7 CXCL5 COL2A1 CXCL1 CSPG4 NTSR1 CD74 NPR3 HLA-DPA1
Column: EMS151900-supplement-Figure_5_Source_Data.xlsx-16_PCW-gene_a

Paper: PMC7617064 (part 13 of 20)
